Paper: PMC12205503
Source: Rummagene, which extracts columns of genes from supplementary tables. Genes are given as human symbols even where the study used another organism, and not in the table's order.

Column: 12974_2025_3496_MOESM5_ESM.docx-1-Gene_Input
Genes (105): CXCR4, IL12RB2, LGALS3, TCF7, RPL9, FLT1, CXCL13, RAN, CD8B, CCR5, HPGDS, VCAN, CX3CL1, CTSW, STAT2, CLDN5, CD3E, GABRB1, PCDH15, IFITM3, NPAS3, CXCL16, SLC4A4, CXCR1, CSF1R, CD7, CXCR3, CXCL1, SLCO1C1, SPOCK2, NCR1, CCR1, CXCL5, BCL6, TBX21, MBP, LPCAT2, CXCR2, MOBP, HEXB, CD4, CD79B, SLAMF6, LST1, MAP7, CD69, BSG, CD19, CCR6, IRF7, WDR17, CXCL10, FAS, TREM2, STAT1, IL12B, CCL11, ITGB5, RPL6, CX3CR1, IFNLR1, LGMN, CGAS, HMGB1, CD8A, NCOR2, CXCL9, EPN2, CD79A, CFAP65, CXCL2, VPREB3, CXCR6, CXCL11, CCR2, MYD88, KLRK1, CTSD, GPX1, PRR5L, TMEM119, CCR3, DTNA, IRF3, FOXJ1, XYLT1, SPEF2, LY86, KLRD1, IL23R, CXCR5, IRF4, CCL3, CCL5, IFNG, CCL2, FOXP3, GZMB, CXCL12, PRF1, CCL4, FASLG, EDIL3, IFNA2, PDGFRA
